Paper: PMC7156485
Gene lists read by software from the paper's tables and supplementary files (Rummagene). Names were converted to human gene symbols, whatever the organism studied; row order is not kept.

Column: 41467_2020_15615_MOESM5_ESM.xlsx-HDAC_Expression_Levels_HCC1569-Unnamed_1
Caption: By screening a library of over 4000 molecules by quantitative immunofluorescence microscopy, we identified 1**3**  Supplementary Data 3
Genes (11): HDAC1, HDAC10, HDAC11, HDAC2, HDAC3, HDAC4, HDAC5, HDAC6, HDAC7, HDAC8, HDAC9
